Paper: PMC1874599
Gene lists read by software from the paper's tables and supplementary files (Rummagene). Names were converted to human gene symbols, whatever the organism studied; row order is not kept.

Column: gkm026.nxml--Gene_symbol
Caption: and 3′ splice-site sequences of 404 U12-type intron entries were extracted from the Supplementary **Table 1**  U12-type intron-containing genes involved in RNA metabolismMORC3NCBP1NCBP2CRNKL1FUSIPHNRPLHNRPLLHNRPMSNRPELSM5LSM8LSM12ZC3H8PAN3RNPC3THOC2EIF3S2EIF3S12DCP2EXO1EXOSC1EXOSC2EXOSC5UPF1MARCH6DDX54DEADC1GARSHARSHARSLBXDC5NOL1NOL8NOL11NOLA1RCL1
Genes (33): EIF3K MARCHF6 NCBP2 THOC2 NCBP1 NOL8 EXOSC2 EIF3I MORC3 LSM5 UPF1 EXOSC1 CRNKL1 HNRNPLL HNRNPM ADAT2 DCP2 RCL1 NOL11 HARS1 RNPC3 HNRNPL PAN3 RPF1 DDX54 LSM8 EXOSC5 SNRPE ZC3H8 EXO1 GAR1 HARS2 LSM12
